Source: Rummagene, which extracts columns of genes from supplementary tables. Genes are given as human symbols even where the study used another organism, and not in the table's order.

Genes (5): IRF7 CCL4 CCL3 GAPDH IRF5
Column: cells-10-00874.nxml--Gene
Caption: Ex Taq II (Takara Bio Inc., Kusatsu, Japan). The primer sequences are listed in **Table 1**  Primer sequences for reverse transcription-quantitative polymerase chain reaction (RT-qPCR)GAPDHIL-1βTNF-αCCL3CCL4Iba1CD11bIRF5IRF7

Paper: PMC8069983
